Source: Rummagene, which extracts columns of genes from supplementary tables. Genes are given as human symbols even where the study used another organism, and not in the table's order.

Genes (603): A2M, ABCE1, ABCF1, ABHD14B, ABI1, ACAT2, ACLY, ACOT7, ACSL4, ACTB, ACTN1, ACTN4, ACTR2, ACTR3, ADAM10, ADGRL2, AHCY, AHNAK, AHSA1, AHSG, AIMP1, AKAP12, AKR1B1, AKR7A2, ALB, ALCAM, ALDOA, ALDOC, ANXA1, ANXA11, ANXA2, ANXA4, ANXA5, ANXA6, ANXA7, AP1M1, APRT, ARF3, ARF4, ARF5, ARF6, ARHGDIA, ARL1, ARL2, ARL3, ARPC1A, ARPC2, ARPC4, ARRDC1, ATIC, ATP1A1, ATP1B1, ATP1B3, ATP5F1A, ATP5F1B, ATP6AP2, ATP6V1A, BAG6, BASP1, BPNT1, BROX, BSG, BUB3, BZW1, C3, CAB39, CACNA2D1, CACYBP, CALM1, CALR, CANX, CAP1, CAPZA1, CAPZB, CBR1, CCT2, CCT3, CCT4, CCT5, CCT6A, CCT7, CCT8, CD276, CD2AP, CD47, CD55, CD63, CD81, CD9, CDC42, CDK1, CDK4, CDK5, CEP55, CFL1, CHMP1A, CHMP2B, CHMP4A, CHMP4B, CHMP6, CKB, CLIC1, CLIC4, CLTC, CLU, CNP, COL18A1, COPA, COPS8, CPD, CPNE1, CPNE3, CPNE8, CPVL, CRYZ, CSNK2A1, CSNK2A2, CSPG4, CTNNA1, CTNND1, CTPS1, CXADR, CYRIB, CYSTM1, DARS1, DDX1, DDX17, DDX39B, DDX3X, DHX15, DHX9, DLG3, DNAJA1, DNAJC5, DRG1, DSG2, DSTN, DUSP3, DYNC1LI1, EDIL3, EEF1A1, EEF1B2, EEF1D, EEF1E1, EEF1G, EEF2, EFNB1, EFTUD2, EHD1, EHD4, EIF2S1, EIF2S3, EIF3B, EIF3C, EIF3E, EIF3F, EIF3H, EIF3I, EIF3M, EIF4A1, EIF4A3, EIF5A, ENO1, EPB41, EPB41L2, EPB41L3, EPRS1, ERLIN2, ESD, ETF1, EZR, F11R, F2, F5, FASN, FBLN1, FDPS, FKBP4, FLNA, FLOT1, FLOT2, FN1, FSCN1, GALK1, GANAB, GAPDH, GART, GDI2, GIPC1, GLA, GLIPR2, GNA11, GNA13, GNAI1, GNAI2, GNAI3, GNAO1, GNAQ, GNAS, GNB1, GNB2, GOLGA7, GPC4, GPI, GSN, GSTM3, GSTO1, GSTP1, H1-3, H2AJ, H2AZ2, H2BC3, H2BC5, H3-3A, H4C1, HBA1, HBB, HDAC2, HEBP1, HLA-A, HLA-B, HNRNPA1, HNRNPC, HNRNPD, HNRNPK, HNRNPM, HNRNPU, HPRT1, HSP90AA1, HSP90AB1, HSP90B1, HSPA1B, HSPA4, HSPA5, HSPA8, HSPA9, HSPD1, HSPE1, HSPG2, HSPH1, IDH1, IGF1R, IGF2BP1, IGSF3, IGSF8, ILF2, ILF3, IMPDH2, IPO7, IQGAP1, IRS4, ISOC1, IST1, ITGA1, ITGA2, ITGA5, ITGA6, ITGAV, ITGB1, ITIH2, JUP, KCTD12, KIF23, KIF5B, KPNA2, KPNB1, KRAS, KRT1, KRT10, KRT14, KRT16, KRT2, KRT5, KRT6C, KRT9, LAMA1, LAMA4, LAMA5, LAMB1, LAMC1, LAMP1, LAMTOR1, LDHA, LDHB, LGALS3BP, LIN7C, LLGL1, LNPEP, LRATD2, LRRC57, LTF, LYN, M6PR, MACROH2A1, MAP2K1, MARCKS, MAT2A, MBLAC2, MCAM, MCM2, MDH1, MFGE8, MOB1A, MOV10, MPZL1, MSN, MTHFD1, MYH10, MYH9, MYL12A, MYL6, MYO1B, NAA10, NAA50, NACA, NAMPT, NANS, NAP1L1, NAPA, NCAM1, NCSTN, NDNF, NDRG1, NECTIN2, NHERF1, NID1, NID2, NME1, NME2, NONO, NOTCH2, NPEPPS, NRAS, NRP1, NUCLEOLIN, NUDC, NUDT5, OLA1, OTUB1, P4HB, PA2G4, PABPC1, PACSIN2, PACSIN3, PAFAH1B1, PAFAH1B3, PAICS, PARK7, PARP1, PCBP2, PCNA, PDCD10, PDCD6, PDCD6IP, PDIA3, PEBP1, PFN1, PGAM1, PGD, PGK1, PGLS, PHB1, PHB2, PHGDH, PITPNB, PKM, PLS3, PLXNB2, PMVK, PNP, PPA1, PPAT, PPIA, PPIB, PPP1CA, PPP2CA, PPP2R1A, PPP2R2A, PRDX1, PRDX2, PRDX6, PRKACA, PRKAG1, PRKAR2A, PRKDC, PRMT1, PRPF19, PRPS1, PSMA1, PSMA3, PSMA4, PSMA5, PSMA6, PSMA7, PSMB1, PSMB2, PSMB4, PSMB5, PSMB6, PSMC1, PSMC2, PSMC3, PSMC4, PSMC5, PSMC6, PSMD11, PSMD13, PSMD14, PSMD7, PSMD8, PSME3, PTGES3, PTGFRN, PTK7, PTP4A1, PTPRF, PVR, PYCR3, PYGL, RAB10, RAB11B, RAB13, RAB14, RAB18, RAB1B, RAB21, RAB22A, RAB23, RAB2A, RAB35, RAB4A, RAB5C, RAB6A, RAB7A, RAC1, RAC3, RACK1, RALA, RALB, RALY, RAN, RANBP1, RANGAP1, RAP1B, RAP2C, RARS1, RBBP7, RCC2, RDX, RFC2, RFC4, RHEB, RHOA, RHOG, RP2, RPA1, RPL10, RPL10A, RPL11, RPL12, RPL13, RPL14, RPL17, RPL18, RPL18A, RPL21, RPL22, RPL23, RPL24, RPL27, RPL27A, RPL3, RPL30, RPL35A, RPL4, RPL5, RPL7, RPL7A, RPL8, RPL9, RPLP0, RPLP2, RPS11, RPS13, RPS14, RPS15A, RPS16, RPS17, RPS18, RPS2, RPS20, RPS23, RPS25, RPS26, RPS3, RPS3A, RPS4X, RPS5, RPS6, RPS7, RPS8, RPSA, RRAS2, RTCB, RUVBL1, RUVBL2, SAR1B, SCRIB, SDCBP, SDK2, SEC22B, SERPINC1, SET, SHISA2, SHMT1, SLC16A1, SLC1A5, SLC29A1, SLC2A1, SLC38A1, SLC39A10, SLC39A14, SLC3A2, SMPDL3B, SNAP23, SNAP29, SNRNP200, SNRPD1, SNRPD3, SNX2, SNX3, SRC, SRI, SRM, SRP68, SRP72, STIP1, STMN1, STOM, STRAP, STX4, STX7, STXBP3, SUPT16H, SYNGR2, TAGLN2, TALDO1, TCP1, TFRC, TMED10, TMED9, TNC, TOLLIP, TOP1, TOP2A, TPI1, TPM3, TRIP13, TSG101, TSPAN9, TUBA1B, TUBB, TUBB2B, TUBB4B, TXN, TXNDC17, UBA1, UBB, UBE2K, UBE2L3, UBE2M, UBE2N, UBE2V1, UCHL1, UCHL3, UMPS, VAMP3, VARS1, VAT1, VCAN, VCL, VCP, VDAC1, VDAC2, VIM, VPS25, VPS26A, VPS4A, VTA1, WDR1, WDR18, XRCC5, XRCC6, YARS1, YBX1, YES1, YKT6, YWHAB, YWHAE, YWHAG, YWHAH, YWHAQ, YWHAZ
Column: JEV2-10-e12138-s003.xlsx-HEK_Full_lists-Unnamed_7
Caption: the chitosan and scUCF isolation methods for each biofluid is provided in the Supplementary **Excel file S1**  Supporting Information  Click here for additional data file

Genes (291): ABCB1, ABHD14B, ACE, ACP2, ACP3, ACTG1, ACTR2, AHCY, AKR1A1, ALB, ALDH9A1, ALDOA, AMBP, AMY2A, ANGPTL2, ANPEP, ANXA1, ANXA11, ANXA2, ANXA3, ANXA4, ANXA5, ANXA6, ANXA7, APOD, APRT, AQP2, ARF3, ARF4, ARF6, ARG1, ARHGDIA, ARPC4, ARRDC1, ASAH1, ATP6V1A, ATP9A, AZGP1, BACE2, BAIAP2, BAIAP2L1, BASP1, BROX, BST2, CA2, CA4, CAB39, CALB1, CAPN1, CAPN7, CAPS, CAPZA2, CAPZB, CBR1, CD177, CD47, CD59, CD63, CD9, CDC42, CDC50A, CHMP1A, CHMP1B, CHMP4A, CHMP4B, CHMP6, CKB, CLIC1, CNDP2, CNP, CP, CPM, CPNE3, CRYM, CRYZ, CTSD, CYB561, CYFIP1, CYSTM1, DCD, DCXR, DEFA1, DMBT1, DOP1B, DPEP1, DPP4, DSP, EEF1A1, EEF2, EGF, EHD1, EHD4, ENO1, ENPEP, EPS8, EPS8L1, EPS8L2, EZR, FASN, FBP1, FRK, FTH1, GAA, GAPDH, GDI1, GDI2, GGCT, GGT1, GLIPR2, GLO1, GLOD4, GNA11, GNA13, GNAI3, GNAQ, GNAS, GNB2, GOT1, GPD1L, GPI, GPRC5B, GPRC5C, GSR, GSS, GSTA2, GSTO1, HEBP1, HEBP2, HSP90AA1, HSP90AB1, HSPA1B, HSPA8, IDH1, IQGAP1, IST1, ITIH4, JCHAIN, JUP, KLK3, KRT1, KRT10, KRT13, KRT14, KRT16, KRT17, KRT2, KRT4, KRT5, KRT6A, KRT74, KRT9, LAMP1, LAMP2, LANCL1, LCP1, LDHA, LDHB, LGALS3, LGALS3BP, LMAN2, LRG1, LRP2, LTF, LYPLA1, MARCKS, MDH1, MITD1, MME, MPO, MSN, MUC1, MUC5B, MYL6, MYO1C, NAPA, NAPSA, NCSTN, NHERF1, NIBAN1, NME1, NPEPPS, OLFM4, ORM1, PACSIN2, PARK7, PCBD1, PDCD10, PDCD6, PDCD6IP, PEBP1, PEF1, PFN1, PGK1, PHGDH, PIGR, PKM, PODXL, PPIA, PRDX1, PRDX2, PRDX5, PRDX6, PRKACA, PRKAR2A, PROM1, PROM2, PTGR1, PTPRJ, QPCT, RAB10, RAB11B, RAB13, RAB14, RAB18, RAB25, RAB27A, RAB27B, RAB2A, RAB3B, RAB3D, RAB5C, RAB7A, RAB8B, RAC1, RALA, RAP1B, RDX, RHOA, S100A8, S100A9, SDCBP, SELENBP1, SERPINA3, SERPINA5, SERPINB6, SFN, SI, SLC12A1, SLC12A3, SLC2A5, SLC44A2, SLC44A4, SLK, SNAP23, SORD, SRC, SRI, ST13, STEAP4, STOM, STX3, STXBP2, SYT1, SYT7, SYTL1, TF, TGM4, THY1, TMBIM1, TMEM63A, TMPRSS2, TPI1, TSG101, TSPAN6, TSPAN8, TTYH3, TUBA3C, TUBB4B, UBA1, UBA52, UBE2NL, UBE2V1, UEVLD, UMOD, UPK1A, UPK2, VASN, VAT1, VCP, VPS28, VPS37B, VPS4B, VTA1, YES1, YWHAB, YWHAE, YWHAG, YWHAH, YWHAQ, YWHAZ, ZG16B
Column: JEV2-10-e12138-s003.xlsx-Urine_scUCF-Unnamed_3
Caption: the chitosan and scUCF isolation methods for each biofluid is provided in the Supplementary **Excel file S1**  Supporting Information  Click here for additional data file

Genes (428): A1BG, A2M, ABCB1, ABHD14B, ACE, ACLY, ACP2, ACP3, ACTB, ACY1, ADGRF1, ADGRG2, ADH5, AFM, AGRN, AGT, AHCY, AHSG, AKR1A1, AKR7A2, ALB, ALDH7A1, ALDH9A1, ALDOA, ALDOB, AMBP, AMY2A, ANGPTL2, ANO7, ANPEP, ANTXR1, ANXA1, ANXA11, ANXA2, ANXA3, ANXA4, ANXA5, ANXA6, ANXA7, AOC1, APCS, APOA1, APOA4, APOB, APOD, APOE, APRT, AQP2, ARHGDIA, ARRDC1, ARSA, ARSF, ASAH1, ATP1A1, ATP6V0D1, ATP6V1A, ATP6V1B2, ATP8A1, ATP9A, AZGP1, AZU1, BAIAP2, BAIAP2L1, BASP1, BHMT, BPIFB1, BROX, BTD, BTNL3, C3, C4B, CA1, CA2, CACNA2D1, CALB1, CAPN5, CAPN7, CAPZA2, CAPZB, CBR1, CCT8, CD14, CD177, CD248, CD38, CD44, CD47, CD63, CD9, CDC42, CDC50A, CEACAM1, CEL, CETP, CFI, CHMP1A, CHMP1B, CHMP2A, CHMP2B, CHMP4B, CHMP4C, CKB, CLIC1, CLN5, CLU, CMPK1, CNDP2, CNP, COL15A1, COL6A1, CP, CPE, CPM, CPN2, CPQ, CPVL, CRB3, CRYM, CSPG4, CTSD, CTSZ, CUBN, CYB561, CYBRD1, CYFIP1, CYSTM1, DCXR, DDAH1, DDAH2, DOP1B, DPEP1, DPP4, DPP7, DPT, DYNC1H1, EEF1A1, EEF2, EGF, EHD1, EHD4, ENO1, ENPEP, EPS8L2, EZR, F2, FAM168A, FASN, FBP2, FCER2, FCGBP, FGB, FLOT1, FLOT2, FN1, FOLH1, FRK, FUCA1, GAA, GAPDH, GAS6, GDI2, GFUS, GGH, GGT1, GLB1, GLIPR2, GLO1, GLOD4, GMPPA, GNA11, GNAI3, GNAQ, GNAS, GOT1, GP1BA, GPC1, GPC3, GPD1L, GPI, GPRC5B, GPRC5C, GPX3, GSN, GSR, GSS, GSTA2, GSTM3, GSTO1, H4C1, HEBP1, HEBP2, HEXA, HP, HPX, HRG, HSP90AA1, HSP90AB1, HSPA1B, HSPA8, HSPB1, HSPG2, IAH1, IDH1, ISLR, IST1, ITIH4, KIF12, KLK3, KNG1, KRAS, KRT1, KRT10, KRT14, KRT16, KRT2, KRT4, KRT5, KRT6C, KRT9, LAIR1, LAMA5, LAMP1, LAMP2, LANCL1, LCAT, LCN1, LDHA, LDHB, LGALS3, LGALS3BP, LMAN2, LPAR3, LRG1, LRP2, LRRC57, LTF, LUM, LYN, LYPLA1, LYZ, MADCAM1, MAN1A1, MASP2, MGAM, MITD1, MME, MPO, MSN, MUC1, MXRA8, MYO1C, MYO1D, MYOF, NAGLU, NAPA, NAPSA, NCSTN, NDRG1, NHERF1, NHERF2, NIBAN1, NID1, NPEPPS, OLFM4, PAPPA2, PARK7, PDCD10, PDCD6, PDCD6IP, PDIA4, PEBP1, PGA3, PGAM1, PGK1, PGLS, PGM3, PHGDH, PI15, PIGR, PKM, PLD3, PLG, PLPP1, PODXL, PPCS, PPIA, PPP2R1A, PPT2, PRCP, PRDX1, PRDX2, PRDX4, PRDX6, PRG2, PRKACB, PRKAR2A, PROCR, PROM1, PROM2, PROS1, PROZ, PSMA1, PSMA2, PSMA3, PSMA5, PSMA6, PSMA7, PSMB1, PSMB2, PSMB4, PSMB5, PSMB6, PTGR1, PTPRJ, QDPR, QPCT, QSOX1, RAB10, RAB11A, RAB13, RAB14, RAB18, RAB1B, RAB21, RAB25, RAB27A, RAB27B, RAB2A, RAB35, RAB3B, RAB43, RAB5B, RAB5C, RAB6A, RAB7A, RAC1, RALB, RAP1B, RBP4, RHOA, RRAS2, RTN4RL2, SCAMP2, SCPEP1, SDC4, SDCBP, SEC14L2, SELENBP1, SERINC5, SERPINA1, SERPINA3, SERPINA4, SERPINA5, SERPINA6, SERPINA7, SERPINB6, SERPING1, SERPINI1, SFN, SI, SIAE, SLC12A1, SLC12A3, SLC15A2, SLC22A8, SLC2A5, SLC3A1, SLC44A2, SLC44A4, SLC47A1, SMS, SNAP23, SOD3, SORD, SORL1, SPP1, SRI, STARD10, STEAP2, STEAP4, STOM, STX3, STXBP2, SYTL1, TALDO1, TC2N, TF, TGM4, THBS1, TM7SF3, TMBIM1, TMC4, TMC5, TMPRSS2, TPI1, TPP1, TSG101, TSPAN6, TSPAN8, TTR, TTYH3, TUBA3C, TUBB4B, UBA52, UCHL3, UGDH, UGP2, UMOD, UPK1A, VASN, VAT1, VCP, VPS28, VPS36, VPS37B, VPS37C, VPS4A, VPS4B, VTA1, VTN, WBP2, XPNPEP2, YES1, YWHAB, YWHAE, YWHAG, YWHAZ, ZG16B
Column: JEV2-10-e12138-s003.xlsx-Urine_Chitosan-Unnamed_3
Caption: the chitosan and scUCF isolation methods for each biofluid is provided in the Supplementary **Excel file S1**  Supporting Information  Click here for additional data file

Genes (259): ABCB1, ACE, ACP2, ACP3, ACTG1, ACTN4, AHCY, AKR1A1, ALB, ALDH9A1, ALDOA, AMBP, ANGPTL2, ANPEP, ANXA1, ANXA11, ANXA2, ANXA3, ANXA4, ANXA5, ANXA6, ANXA7, APOD, APRT, AQP2, ARF3, ARF4, ARF6, ARHGDIA, ARRDC1, ASAH1, ATP6V1A, ATP9A, AZGP1, BAIAP2, BAIAP2L1, BASP1, BROX, CA2, CA4, CAB39, CALB1, CAPN7, CAPS, CAPZB, CBR1, CD177, CD47, CD59, CD63, CD9, CHMP1B, CHMP4A, CHMP4B, CKB, CLIC1, CNDP2, CNP, CP, CPM, CPNE3, CRYM, CTSD, CYB561, CYFIP2, CYSTM1, DCXR, DEFA1, DMBT1, DOP1B, DPEP1, DPP4, DSP, EEF1A1, EEF2, EGF, EHD1, EHD4, ENO1, ENPEP, EPS8, EPS8L1, EPS8L2, EZR, FASN, FRK, GAA, GDI1, GDI2, GGCT, GGT1, GLIPR2, GLO1, GLOD4, GNA11, GNAI2, GNAI3, GNAS, GNB2, GOT1, GPD1L, GPI, GPRC5B, GPRC5C, GSR, GSS, GSTA2, GSTO1, HEBP1, HEBP2, HSP90AA1, HSP90AB1, HSPA1B, HSPA8, IDH1, IQGAP1, IST1, JCHAIN, JUP, KLK3, KRT1, KRT10, KRT13, KRT14, KRT16, KRT17, KRT2, KRT4, KRT5, KRT6A, KRT6B, KRT9, LAMP1, LAMP2, LCP1, LDHA, LDHB, LGALS3, LGALS3BP, LMAN2, LRG1, LTF, LYPLA1, MARCKS, MDH1, MME, MPO, MSN, MUC1, MUC4, MUC5B, MYL6, MYO1C, NAPA, NAPSA, NCSTN, NHERF1, NIBAN1, NME1, OLFM4, ORM1, PARK7, PDCD10, PDCD6, PDCD6IP, PEBP1, PFN1, PGK1, PHGDH, PIGR, PKM, PODXL, PPIA, PRDX1, PRDX2, PRDX5, PRDX6, PRKACB, PRKAR2A, PROM1, PROM2, PTGR1, PTPRJ, RAB10, RAB11B, RAB13, RAB14, RAB18, RAB25, RAB27A, RAB27B, RAB2A, RAB3B, RAB5C, RAB7A, RAB8B, RAC1, RAC2, RALB, RAP1B, RDX, RHOA, SDCBP, SERPINA3, SERPINA5, SERPINB6, SFN, SI, SLC12A1, SLC12A3, SLC2A5, SLC44A2, SLC44A4, SNAP23, SORD, SRC, SRI, ST13, STEAP4, STOM, STX3, STXBP2, SYT1, SYT7, SYTL1, TF, TGM4, THY1, TMBIM1, TMEM63A, TMPRSS2, TPI1, TSG101, TSPAN6, TUBA1B, TUBB, TUBB4B, UBA1, UBA52, UBE2N, UBE2V2, UMOD, UPK1A, UPK2, VASN, VAT1, VCP, VPS28, VPS37B, VPS4B, VTA1, XPNPEP2, YES1, YWHAB, YWHAE, YWHAG, YWHAH, YWHAZ, ZG16B
Column: JEV2-10-e12138-s003.xlsx-Urine_Full_lists-Urine_scUCF
Caption: the chitosan and scUCF isolation methods for each biofluid is provided in the Supplementary **Excel file S1**  Supporting Information  Click here for additional data file

Genes (373): A1BG, A2M, ABCB1, ABHD14B, ACE, ACLY, ACP2, ACP3, ACTB, ACY1, ADGRF1, ADGRG2, AFM, AGRN, AGT, AHCY, AHSG, AKR1A1, AKR7A2, ALB, ALDH9A1, ALDOA, ALDOB, AMBP, AMY2B, ANGPTL2, ANPEP, ANTXR1, ANXA1, ANXA11, ANXA2, ANXA3, ANXA4, ANXA5, ANXA6, ANXA7, AOC1, APCS, APOA1, APOA4, APOB, APOD, APOE, APRT, AQP2, ARHGDIA, ARRDC1, ARSA, ASAH1, ATP1A1, ATP6V1A, ATP6V1B2, ATP8A1, ATP9A, AZGP1, AZU1, BAIAP2, BASP1, BHMT, BPIFB1, BROX, BTD, C3, C4B, CA1, CA2, CAPN5, CAPN7, CAPZA2, CAPZB, CBR1, CD14, CD177, CD248, CD44, CD47, CD63, CD9, CDC50A, CEACAM1, CETP, CFI, CHMP1A, CHMP1B, CHMP2A, CHMP2B, CHMP4B, CHMP4C, CKB, CLIC1, CLN5, CLU, CMPK1, CNDP2, CNP, COL15A1, COL6A1, CP, CPE, CPM, CPN2, CPQ, CPVL, CRB3, CRYM, CSPG4, CTSD, CTSZ, CUBN, CYB561, CYBRD1, CYFIP1, CYSTM1, DCXR, DDAH1, DDAH2, DOP1B, DPEP1, DPP4, DPP7, EEF1A1, EEF2, EGF, EHD1, EHD4, ENO1, ENPEP, EPS8L2, EZR, F2, FASN, FCER2, FCGBP, FGB, FLOT1, FLOT2, FN1, FOLH1, FRK, FUCA1, GAA, GAPDH, GAS6, GDI2, GGH, GGT1, GLB1, GLIPR2, GLO1, GNA11, GNAQ, GNAS, GOT1, GPC1, GPC3, GPD1L, GPI, GPRC5B, GPRC5C, GSN, GSR, GSS, GSTA2, GSTM3, GSTO1, HEBP1, HEBP2, HEXA, HP, HPX, HRG, HSP90AA1, HSP90AB1, HSPA1B, HSPA8, HSPB1, HSPG2, IDH1, ISLR, IST1, ITIH4, KLK3, KNG1, KRT1, KRT10, KRT14, KRT16, KRT2, KRT5, KRT6C, KRT9, LAIR1, LAMA5, LAMP1, LAMP2, LCAT, LDHA, LDHB, LGALS3, LGALS3BP, LMAN2, LRG1, LRP2, LRRC57, LTF, LUM, LYPLA1, LYZ, MADCAM1, MAN1A1, MASP2, MGAM, MITD1, MME, MPO, MSN, MUC1, MXRA8, MYO1C, MYO1D, MYOF, NAGLU, NAPA, NAPSA, NCSTN, NDRG1, NHERF1, NHERF2, NIBAN1, NID1, NPEPPS, OLFM4, PARK7, PDCD10, PDCD6, PDCD6IP, PEBP1, PGA3, PGAM1, PGK1, PGLS, PGM3, PHGDH, PI15, PIGR, PKM, PLD3, PLG, PLPP1, PODXL, PPIA, PPP2R1A, PPT2, PRDX1, PRDX2, PRDX4, PRDX6, PRG2, PRKACB, PRKAR2A, PROM1, PROM2, PROZ, PSMA1, PSMA3, PSMA5, PSMA6, PSMA7, PSMB1, PSMB4, PSMB5, PSMB6, PTGR1, QDPR, QPCT, QSOX1, RAB11A, RAB13, RAB14, RAB18, RAB1B, RAB25, RAB27A, RAB27B, RAB2A, RAB35, RAB3B, RAB43, RAB5C, RAB6A, RAB7A, RAC1, RALB, RAP1B, RBP4, RHOA, RRAS2, RTN4RL2, SCAMP2, SDC4, SDCBP, SELENBP1, SERINC5, SERPINA1, SERPINA3, SERPINA4, SERPINA5, SERPINA6, SERPINA7, SERPINB6, SERPING1, SERPINI1, SFN, SI, SIAE, SLC12A1, SLC12A3, SLC22A8, SLC2A5, SLC44A2, SLC44A4, SMS, SOD3, SORD, SORL1, SPP1, SRI, STARD10, STEAP2, STEAP4, STOM, STXBP2, SYTL1, TALDO1, TF, TGM4, THBS1, TM7SF3, TMBIM1, TMC4, TMC5, TMPRSS2, TPI1, TPP1, TSG101, TSPAN6, TTR, TTYH3, TUBA3C, TUBB4B, UBA1, UBA52, UCHL3, UGDH, UMOD, UPK1A, VASN, VAT1, VCP, VPS28, VPS36, VPS37B, VPS37C, VPS4A, VPS4B, VTA1, VTN, XPNPEP2, YES1, YWHAE, YWHAG, YWHAZ, ZG16B
Column: JEV2-10-e12138-s003.xlsx-Urine_Full_lists-Urine_Chitosan
Caption: the chitosan and scUCF isolation methods for each biofluid is provided in the Supplementary **Excel file S1**  Supporting Information  Click here for additional data file

Genes (195): ABCB1, ACE, ACP2, ACP3, AHCY, AKR1A1, ALB, ALDH9A1, ALDOA, AMBP, ANGPTL2, ANPEP, ANXA1, ANXA11, ANXA2, ANXA3, ANXA4, ANXA5, ANXA6, ANXA7, APOD, APRT, AQP2, ARHGDIA, ARRDC1, ASAH1, ATP6V1A, ATP9A, AZGP1, BAIAP2, BASP1, BROX, CA2, CAPN7, CAPZB, CBR1, CD177, CD47, CD63, CD9, CHMP1B, CHMP4B, CKB, CLIC1, CNDP2, CNP, CP, CPM, CRYM, CTSD, CYB561, CYSTM1, DCXR, DOP1B, DPEP1, DPP4, EEF1A1, EEF2, EGF, EHD1, EHD4, ENO1, ENPEP, EPS8L2, EZR, FASN, FRK, GAA, GDI2, GGT1, GLIPR2, GLO1, GNA11, GNAS, GOT1, GPD1L, GPI, GPRC5B, GPRC5C, GSR, GSS, GSTA2, GSTO1, HEBP1, HEBP2, HSP90AA1, HSP90AB1, HSPA1B, HSPA8, IDH1, IST1, KLK3, KRT1, KRT10, KRT14, KRT16, KRT2, KRT5, KRT9, LAMP1, LAMP2, LDHA, LDHB, LGALS3, LGALS3BP, LMAN2, LRG1, LTF, LYPLA1, MME, MPO, MSN, MUC1, MYO1C, NAPA, NAPSA, NCSTN, NHERF1, NIBAN1, OLFM4, PARK7, PDCD10, PDCD6, PDCD6IP, PEBP1, PGK1, PHGDH, PIGR, PKM, PODXL, PPIA, PRDX1, PRDX2, PRDX6, PRKACB, PRKAR2A, PROM1, PROM2, PTGR1, RAB13, RAB14, RAB18, RAB25, RAB27A, RAB27B, RAB2A, RAB3B, RAB5C, RAB7A, RAC1, RALB, RAP1B, RHOA, SDCBP, SERPINA3, SERPINA5, SERPINB6, SFN, SI, SLC12A1, SLC12A3, SLC2A5, SLC44A2, SLC44A4, SORD, SRI, STEAP4, STOM, STXBP2, SYTL1, TF, TGM4, TMBIM1, TMPRSS2, TPI1, TSG101, TSPAN6, TUBB4B, UBA1, UBA52, UMOD, UPK1A, VASN, VAT1, VCP, VPS28, VPS37B, VPS4B, VTA1, XPNPEP2, YES1, YWHAE, YWHAG, YWHAZ, ZG16B
Column: JEV2-10-e12138-s003.xlsx-Urine_Full_lists-Unnamed_7
Caption: the chitosan and scUCF isolation methods for each biofluid is provided in the Supplementary **Excel file S1**  Supporting Information  Click here for additional data file

Genes (549): A2M, A2ML1, ACLY, ACTG1, ACTN1, ACTN4, ACTR1A, ACTR2, ACTR3, ADGRG2, ADH7, AHCY, AKR1A1, ALB, ALDH3B1, ALDOA, ALOX5AP, ALPL, AMY1A, ANO1, ANO6, ANPEP, ANXA1, ANXA11, ANXA2, ANXA3, ANXA4, ANXA5, ANXA6, ANXA7, AP2B1, APOA1, APOA2, APOB, APOE, APRT, AQP5, ARF3, ARF4, ARF6, ARG1, ARHGDIA, ARHGDIB, ARPC1B, ARPC2, ARPC3, ARPC4, ARPC5, ARRDC1, ATP1A1, ATP1B1, ATP1B3, ATP6AP2, ATP6V1A, ATP6V1B1, ATP6V1D, ATP6V1G1, AZGP1, AZU1, B2M, B4GALT1, BAIAP2, BASP1, BPI, BPIFA1, BPIFA2, BPIFB1, BPIFB2, BROX, BSG, BST1, C1QB, C1QC, C3, C4A, C4BPA, C6orf58, CA2, CA4, CA6, CAB39, CAMP, CAP1, CAPG, CAPN1, CAPZA1, CAPZA2, CAPZB, CAT, CBR1, CCT3, CCT4, CCT6A, CCT8, CD14, CD177, CD2AP, CD44, CD47, CD55, CD59, CD63, CD81, CD82, CD9, CDC42, CDC50A, CDH1, CEACAM1, CEACAM5, CEACAM6, CEACAM8, CFB, CFL1, CHMP2A, CHMP4B, CHMP6, CIB1, CLCA4, CLDN3, CLIC1, CLTC, CLU, CNP, COL14A1, COL6A1, CORO1A, CP, CPE, CPNE1, CPNE3, CR1, CRABP2, CRISP3, CRNN, CST1, CST2, CST3, CST4, CST5, CSTA, CSTB, CTSC, CTSG, CYB561, CYBA, CYBB, CYFIP2, CYRIB, CYSTM1, DCD, DDT, DEFA3, DERA, DMBT1, DNAJC3, DNAJC5, DNM2, DPP4, DSC1, DSG1, DSG3, DYNC1H1, ECM1, EEF1A1, EEF1B2, EEF1D, EEF1G, EEF2, EFHD2, EHD1, EHD4, EIF4A1, ELANE, ENO1, ENPP3, ENTPD3, EPS8L2, ERO1A, EVI2B, EZR, F11R, FABP3, FABP5, FASN, FCER1G, FCGBP, FCGR3A, FCN1, FERMT3, FGA, FGB, FGG, FGR, FLNA, FLOT1, FLOT2, FMOD, FOLH1, FOLR1, FRK, FTH1, FTL, FUT6, G6PD, GANAB, GAPDH, GBP6, GCA, GCNT3, GDI2, GGT1, GLIPR2, GLUL, GMFG, GNA11, GNA13, GNAI2, GNAI3, GNAQ, GNAS, GNB1, GNG12, GNG7, GOLGA7, GPI, GPRC5A, GPRC5B, GPRC5C, GRB2, GSN, GSR, GSTO1, GSTP1, GYS1, H2AC6, H4C1, H6PD, HBA1, HBB, HCK, HK3, HLA-A, HLA-B, HLA-DRA, HLA-DRB1, HP, HRG, HS3ST3B1, HSP90AA1, HSP90AB1, HSPA13, HSPA1B, HSPA8, HSPB1, HTRA1, HYOU1, ICAM3, IDH1, IFITM1, IGLL1, IGSF8, IL36A, IMPDH1, IQGAP1, IST1, ITGAM, ITGB2, ITIH1, ITIH2, ITIH4, ITLN1, ITM2B, JCHAIN, KLK1, KLK10, KRAS, KRT1, KRT10, KRT14, KRT16, KRT17, KRT2, KRT5, KRT6A, KRT9, LAMP1, LCN1, LCN2, LCP1, LDHA, LDHB, LGALS3, LGALS3BP, LGALS7, LPO, LRRC26, LRRC57, LTB4R, LTF, LYN, LYZ, MCEMP1, MDH1, MELTF, MFGE8, MGAM, MGAM2, MGAT1, MGP, MME, MMP8, MMP9, MOGS, MPO, MSN, MUC1, MUC16, MUC21, MUC4, MUC5B, MUC7, MVB12A, MVP, MYH9, MYL12A, MYL6, MYO1C, MYO1D, MYO1F, NAGK, NAMPT, NAPA, NCCRP1, NCF2, NCF4, NCSTN, NDRG2, NHERF1, NIBAN1, NME1, NOSTRIN, NSF, NUCB2, OLFM4, OPRPN, OSTF1, P4HB, PACSIN2, PACSIN3, PADI2, PAM, PDCD10, PDCD6, PDCD6IP, PDZK1IP1, PEBP1, PFN1, PGAM1, PGD, PGK1, PGLS, PGLYRP1, PGM2, PHGDH, PIGR, PIP, PKM, PLCB4, PLOD1, PLS3, PLTP, PODXL, PPIA, PPIB, PPIC, PPM1L, PPP1CB, PRDX1, PRDX2, PRDX4, PRDX5, PRDX6, PRELP, PRKACB, PRKAR2A, PRKCD, PROM1, PROM2, PRR27, PRSS8, PRTN3, PSMA1, PSMA3, PSMA5, PSMA6, PSMA7, PSMB1, PSMB2, PSMB3, PSMB4, PSMB6, PSMB7, PSMB8, PSMC1, PSMC3, PSMD11, PSMD2, PSMD3, PSMD6, PSMD8, PTP4A1, PTPRC, PTPRJ, PYGL, QSOX1, RAB10, RAB11B, RAB18, RAB1B, RAB27A, RAB27B, RAB31, RAB3D, RAB5C, RAB7A, RAB8A, RAB8B, RAC1, RAC2, RALA, RALB, RAN, RAP1B, RAP2B, RARRES1, RDX, RETN, RGS19, RHOA, RHOG, RNH1, ROCK1, RP2, RRAS, S100A11, S100A14, S100A4, S100A8, S100A9, S100P, SAA1, SAA2, SAA4, SDCBP, SERPINA1, SERPINB1, SERPINB10, SERPINB3, SERPINB5, SERPINB6, SERPINC1, SERPIND1, SFN, SFRP1, SIGLEC5, SIL1, SIRPA, SLC13A2, SLC16A3, SLC1A5, SLC26A2, SLC26A9, SLC2A3, SLC34A2, SLC37A2, SLC3A2, SLC44A2, SLC44A4, SLC5A1, SLC6A14, SLK, SLPI, SMPDL3B, SNAP23, SOD3, SPARCL1, SPCS3, SPINT2, SPN, SPRR3, SPTAN1, SPTBN1, SRI, STEAP4, STOM, STX3, STXBP2, SYNGR2, TACSTD2, TAGLN2, TALDO1, TAOK3, TCP1, TFF3, TGM3, THBS1, TIMP1, TKT, TLN1, TMEM63A, TOLLIP, TOM1L1, TPI1, TPM3, TSG101, TSPAN6, TTN, TUBA1B, TUBA4A, TUBB, TXN, TYROBP, UBA1, UBA52, UBE2N, UBE2V2, UGP2, UMOD, VAMP8, VASP, VAT1, VCL, VCP, VNN1, VNN2, VPS28, VPS37B, VPS4B, VSIG10L, WDR1, YES1, YWHAB, YWHAE, YWHAG, YWHAH, YWHAQ, YWHAZ, ZG16B
Column: JEV2-10-e12138-s003.xlsx-Saliva_scUCF-Unnamed_3
Caption: the chitosan and scUCF isolation methods for each biofluid is provided in the Supplementary **Excel file S1**  Supporting Information  Click here for additional data file

Genes (318): A2M, A2ML1, ACTC1, ACTG1, ACTN1, ACTN4, ACTR2, ACTR3, ADH7, AHCY, ALB, ALDH9A1, ALDOA, AMY1A, ANP32A, ANP32B, ANPEP, ANXA1, ANXA11, ANXA2, ANXA3, ANXA5, ANXA6, APCS, APEH, APOA1, APOA2, APOB, APOD, APOE, APP, APRT, ARF1, ARHGDIA, ARHGDIB, ARPC1B, ARPC3, ARPC4, ARPC5, ASAH1, ATP6AP2, AZGP1, B2M, B4GALT1, BASP1, BPI, BPIFA2, BPIFB1, BPIFB2, C1QC, C3, C4A, C6orf58, C9, CA2, CA6, CALM1, CALML3, CALR, CALU, CAMP, CAPG, CAPN1, CAPZA2, CAPZB, CD14, CD59, CD63, CD9, CEACAM1, CEACAM6, CEACAM8, CFL1, CHI3L1, CHI3L2, CHIT1, CLIC1, CLU, COL14A1, CORO1A, CP, CPE, CRABP2, CRISP3, CRNN, CST1, CST2, CST3, CST5, CSTB, CTSG, CYRIB, CYSTM1, DCD, DEFA3, DMBT1, DNAJC3, DPP4, DSC1, DSG1, DSG3, EEF1G, ELANE, ENO1, ERO1A, EZR, FABP5, FAM3B, FAM3D, FCGBP, FCN1, FGA, FGB, FGG, FN1, FUT6, G6PD, GANAB, GAPDH, GCA, GCNT3, GDI2, GLIPR2, GMFG, GNAI2, GNAS, GNB2, GPC4, GSN, GSTP1, H2AC4, H3-4, H4C1, HBA1, HBB, HP, HSP90AA1, HSP90AB1, HSP90B1, HSPA1B, HSPA8, HSPB1, HSPG2, HTRA1, HYOU1, ICAM3, IDH1, IGLL1, IL18, IL36A, ITGAM, ITGB2, ITIH2, ITIH4, ITLN1, IVL, JCHAIN, KLK1, KRAS, KRT1, KRT10, KRT13, KRT14, KRT16, KRT2, KRT5, KRT6A, KRT9, LCN1, LCN2, LCP1, LDHA, LGALS3, LGALS3BP, LGALS7, LPO, LTF, LYN, LYPLA1, LYZ, MFGE8, MMP9, MPO, MUC1, MUC16, MUC5B, MUC7, MYH9, MYL12A, MYL6, NAGK, NAMPT, NHERF1, NME1, NPEPPS, NUCB2, NUCLEOLIN, OLFM4, OS9, P4HB, PDCD6IP, PDIA3, PDIA4, PFN1, PGAM1, PGD, PGK1, PGLS, PGLYRP1, PIGR, PIP, PKM, PLOD1, PLTP, PON1, PPIA, PPIB, PPIC, PPM1L, PRDX1, PRDX2, PRDX4, PRDX5, PRDX6, PRELP, PRKCSH, PROM1, PRR27, PRTN3, PSMA1, PSMA2, PSMA3, PSMA4, PSMA5, PSMA6, PSMA7, PSMB1, PSMB2, PSMB3, PSMB4, PSMB5, PSMB6, PSMB8, PSMB9, PTPRC, PTX3, PYGL, QSOX1, RAB11B, RAB1B, RAB27A, RAB7A, RAC1, RAC2, RALA, RAN, RAP1B, RARRES1, RHOG, RNH1, RP2, S100A11, S100A8, S100A9, S100P, SAA1, SAA4, SDCBP, SDF4, SERPINA1, SERPINA3, SERPINB1, SERPINB10, SERPINB3, SERPINB5, SERPIND1, SERPING1, SET, SFN, SIL1, SLPI, SOD3, SPARCL1, SPCS3, SPRR3, ST3GAL1, STOM, TACSTD2, TAGLN2, TALDO1, TFF3, TFG, TGM3, THBS1, TMPRSS11D, TPI1, TPM3, TPM4, TUBA1B, TUBB, TXN, UBA52, UBE2H, UBE2N, UBE2V1, UGP2, VAT1, VCP, VIM, VTN, WDR1, YWHAB, YWHAE, YWHAG, YWHAH, YWHAQ, YWHAZ, ZG16B
Column: JEV2-10-e12138-s003.xlsx-Saliva_Chitosan-Unnamed_3
Caption: the chitosan and scUCF isolation methods for each biofluid is provided in the Supplementary **Excel file S1**  Supporting Information  Click here for additional data file

Paper: PMC8409086 (part 2 of 4)
